Paper: PMC7603019
Gene lists read by software from the paper's tables and supplementary files (Rummagene). Names were converted to human gene symbols, whatever the organism studied; row order is not kept.

Column: polymers-12-02395.nxml--Code
Caption: were calculated using a series of kinetic models, describing various types of possible interactions (**Table 1**)  Some of the kinetic models used in calculation of kinetic of depolymerizationA2F1F2D1D2D3D5R2R3
Genes (5): CD1D, DIO2, DIO3, F2, MAB21L3
